Paper: PMC9520627
Gene lists read by software from the paper's tables and supplementary files (Rummagene). Names were converted to human gene symbols, whatever the organism studied; row order is not kept.

Column: fgene-13-976578.nxml--Gene_symbol
Caption: was repeatedly conducted 2709 times. A detailed description of gene weight is shown in **Table 2**  The gene weight of candidate genesS100A8PDZK1IP1AQP9DUOXA2DUOX2MUC1CXCL3WNT5ACXCL2IL1RNLCN2S100PGPX8CFICXCL6CXCL5S100A9CXCL1FPR1IL1BMMP3DHRS9TCN1PI3CEACAM5TFF1ADMC2CD4AGUCA2ACDHR1
Genes (30): CXCL3, S100P, TCN1, PDZK1IP1, DHRS9, DUOX2, IL1RN, CXCL2, CXCL1, CXCL5, MMP3, ADM, AQP9, PI3, CXCL6, CDHR1, S100A9, GUCA2A, FPR1, CFI, CEACAM5, LCN2, C2CD4A, DUOXA2, S100A8, TFF1, WNT5A, IL1B, MUC1, GPX8
